Paper: PMC4126654
Source: Rummagene, which extracts columns of genes from supplementary tables. Genes are given as human symbols even where the study used another organism, and not in the table's order.

Column: NIHMS549954-supplement-2.docx-0-Gene_symbol
Genes (18): B2M, CTLA4, CDT1, CCL3, JUNB, OAS3, CCL4, RGS1, GFI1, AICDA, EGR1, KLF10, TNF, CCND2, EGR3, VCP, PCNA, RRM2
